Paper: PMC5560651
Source: Rummagene, which extracts columns of genes from supplementary tables. Genes are given as human symbols even where the study used another organism, and not in the table's order.

Column: pone.0180833.s002.docx-5-SCHOOL_PERFORMANCE_SP_Please_CIRCLE_one_number_that_represents_your_grade_in_each_school_subject
Caption: This file contains questionnaire in English language.(DOCX)  Click here for additional data file
Genes (6): SP1, SP4, SP2, SP7, SP3, SP6
